Paper: PMC10346357
Gene lists read by software from the paper's tables and supplementary files (Rummagene). Names were converted to human gene symbols, whatever the organism studied; row order is not kept.

Column: RA-013-D3RA04352E-s001.pdf-2-Unnamed_2
Genes (7): C9, C7, C5, C3, C4A, C2, C12orf57

Column: RA-013-D3RA04352E-s001.pdf-2-Unnamed_3
Genes (6): C2, C12orf57, C9, C5, C6, C3

Column: RA-013-D3RA04352E-s001.pdf-3-Atom_4
Genes (9): C9, C2, C3, C4A, SUPT20H, C6, C7, C12orf57, C5

Column: RA-013-D3RA04352E-s001.pdf-3-Atom_5
Genes (8): C6, C9, OCA2, C12orf57, C7, C5, C3, C2
